Paper: PMC12408589
Source: Rummagene, which extracts columns of genes from supplementary tables. Genes are given as human symbols even where the study used another organism, and not in the table's order.

Column: fcimb-15-1627863.nxml-Table_3-Gene_symbol
Genes (17): ATXN1L, C1QB, CD177, CDC25A, CDCA3, GALNT14, HEMGN, HP, ODAD4, OTOF, PBK, PDZK1IP1, PTGDR2, SMPD3, TGM2, TIMD4, VWCE

Column: fcimb-15-1627863.nxml-Table_4-Gene_symbol
Genes (5): AURKA, CCNA2, CCNB2, CDC25A, CHEK1
